Gene lists read by software from the paper's tables and supplementary files (Rummagene). Names were converted to human gene symbols, whatever the organism studied; row order is not kept.

Genes (14): ATG10, WIPI2, ATG13, ATG16L1, WDR45, ATG2A, ATG5, WDR45B, ATG3, ATG7, ATG101, BECN1, ATG14, ATG12
Column: MCO2-3-e150.nxml--Autophagy_core_machinery
Caption: The biogenesis of autophagosome is coordinated by the core ATG (autophagy related) proteins (Table **1**)  Autophagy core machinery and their functionsThe ULK1 complexATG13ATG101RB1CC1/FIP200The class III lipid kinase complex I (PI3KC3–C1)PIK3R4/VPS15BECN1ATG14The WIPI family and WIPI–ATG2A complexWIPI2WIPI3WIPI4ATG2AThe two ubiquitin‐like conjugation systemsATG7ATG3ATG10ATG5ATG12ATG16L1mATG8ATG9 vesicles

Paper: PMC9271889
